Gene lists read by software from the paper's tables and supplementary files (Rummagene). Names were converted to human gene symbols, whatever the organism studied; row order is not kept.

Genes (27): ACTA2, AKT2, ATP5F1B, CD44, CDH2, COL4A2, COL6A2, CTNNB1, FN1, HSPD1, ITGA10, ITGA2, ITGA6, ITGB1, KRT19, LAMB1, MT-CO1, MT-CYB, MT-ND1, MT-ND6, MTFP1, NECTIN1, SNAI1, SNAI2, TNC, TUBA1B, VIM
Column: ijms-26-09611.nxml-Table_3-Adhesion_Genes

Paper: PMC12525276
